Paper: PMC9051440
Gene lists read by software from the paper's tables and supplementary files (Rummagene). Names were converted to human gene symbols, whatever the organism studied; row order is not kept.

Column: Table_2.xlsx-Supplementary_Table_2-Sequences_of_primer_pairs_used_for_RT-PCR_in_the_study
Caption: an internal control. Sequences of primer pairs used in reverse transcription are available in **Supplementary Table 2**  Click here for additional data file
Genes (11): SYT1 MDH2 CYC1 GAPDH VAMP2 RAB3A NSF SNAP25 SYP NDUFAB1 NDUFS3

Column: Table_4.xlsx-Supplementary_Table_4-DEGs_with_absolute_logFC_0_2_and_q_0_05_in_at_least_four_brain_regions
Caption: 345 co-expression genes were defined as DEGs, most of which were downregulated (335 genes) (**Supplementary Table 4**)  Click here for additional data file
Genes (344): TRAPPC5 FAM174A USP11 HLF CALM3 LIN7B MAP7D2 XKR4 C2orf80 DIRAS2 REEP1 DRP2 CNIH3 FXYD7 STYK1 GULP1 DSTN NME1 SLC17A6 AMIGO1 KCNIP4 MRPS23 SCG2 CYP4X1 ANKRD2 RNF128 HIGD1A TUBB LCTL CD83 UQCR10 GABBR2 MRAP2 BAG4 PTPN3 ZNF215 PPM1J TMEM14A SCN1A PNMA6A CNTNAP5 FGF12 HMGB3 RAB3C MLLT11 PCSK1N IGFBP5 OGDHL TMEM169 CADM2 PSMC3 GABRA4 TRIM37 TAFA2 AP3M2 PFKM SH3GL2 ERC2 GOT1 GARIN5A ANKRD34C RNF41 RNF175 WSB2 COX7B HS6ST2 PEBP1 EPDR1 CLSTN3 TSPAN13 MOAP1 PGM2L1 NXPH1 MDH1 DYRK3 PRKAR1B FGF13 NEFH COX6B1 ADCYAP1 GABRA1 CPNE9 MECR SNAP91 FNDC4 CAMK2A CD99L2 STXBP1 FARSA SV2B NDUFAF4 ATPAF1 BEX2 CAMKV SEZ6L2 HPRT1 CITED1 CPLX1 SV2A CALY VWC2 HCN1 CACNA2D3 SST FLRT3 ZNF385D UBE2T ROBO2 NDUFS3 RIMKLA EXTL2 COXFA4 C11orf87 ARHGDIG MRPS12 DNM1 WASF1 SDR16C5 SLC8A3 HSD11B1L CIAPIN1 VAMP2 COPS7A NPPC AP2M1 ZMAT4 IPCEF1 SYT1 ASNS SCN3B SYT4 BEX5 PNMA2 ATP6V0E2 RAB3A CAP2 THY1 BEX4 NDUFV1 PRPS2 NDUFAB1 GPRASP2 CLTC RPH3A PNMA3 PI15 ATP6V1A UBE2V2 COX8A PAM SNRNP25 SYNGR1 C1orf216 GSS ELAVL2 CYP24A1 GHITM COX6C LIN7A DIRAS1 NAP1L2 ST6GAL2 CITED2 SYNGR3 DMXL2 BEX1 GLRB ATP2A2 IGF1 AP1S1 ARL4C CDH8 NDFIP2 SLC25A11 NRSN1 CDK5 LYSMD2 GGH CYC1 RNF11 CDH18 HSP90AB1 MRPL15 BTN3A2 FRMPD4 SORCS1 RGS18 GPR141 NIPSNAP1 MAGEE1 NRIP3 NAP1L5 AAGAB GRIN2A ATP6V1F DYNC1I1 SLC6A17 ATRNL1 PLCB1 LDHA TCEAL2 HMGCS1 PDZD11 KCNB2 CTXN3 LIN28B SPRYD3 NAPB FBLL1 DNAJA2 NDRG4 SLC6A7 SULT4A1 RCAN2 KCNK3 MAP3K9 SLC2A13 GNG3 SNX10 OLFM3 LSM4 NDUFB8 SGTB SYT13 ATP6AP2 FGF9 RTN3 UCHL1 MRPL21 NSF UQCRH EIF5A2 NRN1 PSMG3 MDH2 UROS PVALB ATP6V1B2 GAP43 ARL6IP1 MAP1LC3A ENPP5 CYRIA LRFN5 VGF VAMP1 SMAP2 OR2L13 GREM2 EID1 EAF1 PGAM1 LDB2 STMN2 FNDC5 B4GALT6 SNCG LNX1 BCAT1 TBC1D9 MYG1 HNRNPH2 RIMS3 NCEH1 NXPH2 SCG5 RGS4 SYT16 SPCS1 ADAM23 SYNJ1 TTC9 CDCA5 ELAVL4 DLG3 RAB3B POP7 SPR ADAM11 MPPED2 F13A1 OCIAD2 COX5B MAP2K4 GABRG2 SPINT2 EPHA3 SLC9A6 KCNIP1 PAK1 DYNLL2 AP2S1 TMEM126A CHN1 GLT1D1 TUBA4A SNAP25 XK KLHDC3 CDK5R2 TMEM38A TUBB2A MRTO4 PACSIN1 ENO2 DYNLT3 SMPX UQCRC1 MAEL BASP1 IL1RAPL2 CPNE4 VSNL1 YWHAH SLC22A17 GRIK1 PGK1 ZCCHC12 ANXA6 SYP CCDC85B KCNQ3 CD200 RTN1 ACTR1B FABP3 INA CNTNAP2 NDUFB9 RAB27B NELL2 ACSL6 CDK14 TIMM17A FBXL2 FIBP TUBG1 PSMD8 HCRTR2 YWHAG RAB11A ALOX12B KCNN2 RNFT2

Column: Table_3.xlsx-Supplementary_Table_3-AD-related_genes_collected_from_two_public_datasets_and_one_review
Caption: animal models, and scientific literature. Totally, 323 protein-coding genes were retained as AD-correlated genes (**Supplementary Table 3**)  Click here for additional data file
Genes (323): ESR1 CSNK1A1L IGF1R SYP BIN1 APH1B DOCK3 CHAT MAPT ALPK2 PGRMC1 ARC KIF5B APH1A IL33 GSK3B TNF APP NFE2L2 APLP2 UBQLN1 PIN1 MME WWOX AKT1 VDAC1 TLR2 HSD17B10 IGF1 MS4A6A C2CD3 SNCA MAPK14 CRH KLRG1 UCHL1 PPIF LRP1 NME8 ADAM9 ATP5F1C NFKB1 ABCA7 CTSB DKK2 APOE KAT8 TNFRSF1A HSF1 TREM2 GPC1 AMFR KCNIP3 CD2AP PINK1 CDK5R1 FNBP1L HSPB1 BECN1 CHRM1 PAWR FRAT1 INS-IGF2 PSMC2 BCL2L2 NGF NYAP1 MAPK3 HLA-DRB1 FAS TFAM CNTNAP2 LRP8 AQP4 UBB CST3 INS HMOX1 CR1 NOS2 CASP9 VDAC2 CYP46A1 KIF2A CTNNA3 MT2A RELN GRIA2 GSTO1 MTHFR JCAD ACHE OLR1 CAPN2 PTK2B NCSTN PPARG ZCWPW1 ENO1 GNAQ GLUL SERPINI1 HTR2A TOMM40 CASP6 TUBA1B RPS27A SQSTM1 TUBA3D DPYSL2 GSR CASP1 CSF1R BCL2 GAPDH STH NGB MAPK8IP1 HSPD1 PPARGC1A BACE1 MAPK10 MAOB DNTT GDNF CLU IL1B APC ADAM10 GRN CAPN1 MARK1 CREB1 A2M GRIN2B SEL1L RCAN1 TUBB PLCG2 GRIN1 BCHE LHX9 COL25A1 NECTIN2 GSK3A CALM1 EIF2AK2 IQCK NOTCH1 CP IDE SERPINA3 CD33 MAPK9 PPP3CA SYTL3 APOC1 NCKAP1 PLD3 IL6 NOS1 PON1 NOS3 VLDLR GAPDHS HRH2 NEFL ABI3 APBB1 INPP5D CTNNA2 GAB2 MT3 CH25H BAX PSEN1 UQCRC1 EPHA1 NALCN IKBKB CLNK DNM1 CYP2D6 BPTF TPP1 CHUK CIB1 REST PICALM VSNL1 CALHM1 LRPAP1 NRGN COMT SCIMP CAMK2G MPO FRMD4A PSMC1 PCDH11X CASP8 CTSD APOD ANKRD31 ITM2B PSEN2 ABCA1 FERMT2 DHCR24 IGF2R SNCB GFAP SOD2 SLC2A4 IL1A MAPK1 ALOX5 DBN1 INSR CSNK1D HLA-DRB5 ADAMTS1 TUBB3 PCSK1N GRIA1 INA PTGS1 CAV1 PSENEN MFN2 PEBP1 LEP RAF1 CASP7 WNT8B DRD2 MAPK8 S100B HMGCR FLOT1 CHRNB2 MAP2 MTOR NEFM DYRK1A CCR5 SLC30A6 TF MEF2C NTRK2 ACE NRBF2 CSNK1A1 TPI1 BDNF UNC5C ECHDC3 SLC6A4 SLC24A4 TARDBP CELF1 CTNNB1 CDK5 RTN4 PIK3C3 VCP CLSTN2 F2 PRNP TPBG PTGS2 CASS4 IRS1 CHRNA4 HESX1 HFE PLAU CASP3 CALML3 MS4A2 APBB2 DKK1 DKK4 ATP7A DLST FYN TTR OGT ATP5F1A PLCB1 NRG1 CDH2 SPI1 LRRK2 EIF2S1 COX5A IGF2 MS4A4A BACE2 VPS26A VEGFA SLC30A4 ADAM17 NPY NPC1 GSAP TFCP2 PYY APLP1 NGFR NFIC PTPA SERPINF1 AGER PRKCH FBXL7 SORL1 CHRNA7 PPARA CD40 ADAMTS4 SOD1 TUBB2A
